Paper: PMC11740988
Gene lists read by software from the paper's tables and supplementary files (Rummagene). Names were converted to human gene symbols, whatever the organism studied; row order is not kept.

Column: JCMM-29-e70323-s004.xls-Sheet1-Datasets
Genes (19): BTG2, CCL2, CRISPLD2, EGR2, ETS1, FERMT2, FOS, ID1, IFI16, IL6, ITPR3, JUNB, MAP3K6, MAP4K1, MCAM, MMP9, MTHFD2, PEBP1, PIM1

Column: JCMM-29-e70323-s003.xls-CellAge_Senescence_Genes-Gene_Symbol
Genes (865): AAK1, ABCB1, ABCC6, ABI3, ABI3BP, ACER2, ACKR1, ACLY, ADCK5, AGO2, AGR2, AGT, AHR, AKAP4, AKR1B1, AKT1, AKT1S1, AKT3, AKTIP, ALDH2, ALDOA, ALKBH3, ALOX15B, ANAPC1, ANLN, ANXA5, APEX1, AR, ARF1, ARG2, ARID1A, ARID1B, ARID3A, ARID4B, ARPC1B, ARRB1, ASAH1, ASF1A, ASPH, ASXL2, ATF3, ATF6, ATF7IP, ATG10, ATG12, ATG16L1, ATG4D, ATG5, ATG7, ATM, ATP6V0A2, ATP6V0C, ATR, ATRAID, ATRX, ATXN10, AURKA, AURKB, AXL, BAG3, BAP1, BAZ1A, BCL11B, BCL2, BCL2L1, BCL2L2, BCL3, BCL6, BCLAF1, BECN1, BHLHE40, BIN1, BIRC5, BLK, BLVRA, BMI1, BMP4, BMPR2, BMS1, BNIP3L, BRAF, BRCA1, BRD4, BRD7, BRIP1, BTG1, BTG2, BTG3, BUB1, BUB1B, CALR, CAPNS1, CARF, CARM1, CASP2, CAV1, CAVIN1, CBS, CBX5, CBX7, CBX8, CCL2, CCN2, CCN6, CCNA2, CCNB1, CCND1, CCND3, CD28, CD34, CD40LG, CD82, CDC25A, CDC45, CDC6, CDC7, CDCA2, CDCA4, CDH1, CDK1, CDK18, CDK2, CDK2AP1, CDK4, CDK5, CDK5R1, CDK6, CDKN1A, CDKN1B, CDKN1C, CDKN2A, CDKN2AIP, CDKN2B, CEACAM1, CEBPB, CEBPG, CENPA, CHAF1B, CHD5, CHEK1, CHEK2, CHUK, CIP2A, CIT, CKAP2, CKB, CLCA2, CLPP, CLSPN, CLU, CNOT6, CNOT6L, COX5B, CPEB1, CPT1C, CREG1, CRISPLD2, CSNK1A1, CSNK2A1, CTH, CTNNAL1, CTNNB1, CTSB, CTSD, CUL4B, CUX1, CXCL1, CXCR2, CYB5R3, CYBB, CYP26A1, DAO, DDAH2, DDB1, DDB2, DDIT4, DEK, DEPTOR, DGCR8, DHCR24, DHRS2, DHX9, DICER1, DIDO1, DIRAS3, DKC1, DLC1, DMTF1, DNMT1, DNMT3A, DNMT3B, DOT1L, DPP4, DPY30, DTL, DUSP1, DUSP16, DUSP21, DUSP3, DUSP6, DYRK1A, E2F1, E2F3, E2F7, ECT2, EEF1E1, EGFR, EGLN1, EGR2, EHF, EHMT2, EID3, EIF2AK2, EIF2AK3, EIF4E, EIF4EBP1, EIF4G2, ELAVL1, ELOA, ENDOG, ENG, ENO1, ENTPD7, EP300, EPAS1, EPHA3, EPHA5, EPOR, ERBB2, ERCC1, ERRFI1, ERVW-1, ESPL1, ESR1, ESRRB, ETS1, ETS2, ETV6, EWSR1, EZH2, FANCD2, FASN, FASTK, FBXO22, FBXO31, FBXO4, FBXO5, FBXW11, FDPS, FERMT1, FERMT2, FGF21, FGFR1, FGFR2, FGFR3, FIS1, FLT1, FNTB, FOS, FOXA1, FOXD1, FOXM1, FOXO1, FOXO3, FOXO4, FOXP1, FOXP3, FOXQ1, FSCN1, FXN, FXR1, G6PD, GADD45G, GAPDH, GATA4, GDF15, GEMIN2, GGCT, GJA1, GKN1, GLI1, GMNN, GMPS, GNG11, GNMT, GPC3, GRIK2, GRK4, GRK6, GRN, GRPR, GRSF1, GSK3A, GSK3B, GTSE1, HAS1, HAUS4, HBP1, HDAC1, HDAC2, HDAC3, HDAC4, HDAC7, HELLS, HEPACAM, HIF1A, HIPK2, HIRA, HIVEP1, HJURP, HK3, HMGA1, HMGA2, HMGB1, HMGB2, HMGB3, HMGCR, HNRNPA1, HNRNPA3, HNRNPAB, HNRNPC, HNRNPD, HOPX, HOXA9, HRAS, HS2ST1, HSF1, HSP90AA1, HSP90AB1, HSPA1A, HSPA2, HSPA5, HSPA9, HSPB1, HTRA1, HYOU1, ID1, IFI16, IFNG, IGFBP1, IGFBP3, IGFBP5, IGFBP7, IKBKG, IL1A, IL1R1, IL1RN, IL24, IL6, ILF3, ILK, IMMT, INCENP, ING1, ING2, ING5, INPP4B, IRAK4, IRF1, IRF3, IRF5, IRF7, ITGB3, ITGB4, ITPK1, ITPKB, ITPR1, ITPR2, ITPR3, ITSN2, JAK2, JPT1, JUN, JUNB, KAT5, KCNA1, KCNJ12, KDM1A, KDM2B, KDM4A, KDM4C, KDM5B, KDM6B, KDR, KEAP1, KIF11, KIF20A, KIF2C, KIFC1, KL, KLF4, KNDC1, KRT19, KSR2, LAMP2, LATS1, LATS2, LAYN, LBR, LCN2, LEO1, LGALS3, LIMA1, LIMK1, LIN52, LIN54, LIN9, LMNA, LMNB1, LOX, LOXL2, LPAR1, LPAR3, LRRK2, LY6D, MAD1L1, MAD2L1, MAEL, MAF, MAGEA2, MAGOHB, MAP2K1, MAP2K2, MAP2K3, MAP2K6, MAP2K7, MAP3K14, MAP3K5, MAP3K6, MAP3K7, MAP4K1, MAPK1, MAPK12, MAPK14, MAPK9, MAPKAPK5, MARCHF5, MARCKS, MAST1, MATK, MAVS, MCAM, MCL1, MCM3AP, MCM7, MCRS1, MCU, MDC1, MDH1, MDK, MDM2, MDP1, ME1, ME2, MECP2, MED12, MEF2A, MEIS2, MEN1, MEOX1, MET, METTL14, MIF, MINK1, MITF, MKRN1, MME, MMP7, MMP9, MNX1, MOB3A, MORC3, MORF4L1, MOS, MRTFA, MRTFB, MSN, MST1, MT1G, MTDH, MTHFD2, MTOR, MUC4, MUS81, MVK, MVP, MXD4, MYBBP1A, MYBL2, MYC, MYCN, MYD88, MYLK, NACC1, NADK, NAMPT, NANOG, NBN, NBR1, NCAPG2, NCAPH2, NDRG1, NDST2, NEDD4, NEK1, NEK2, NEK4, NEK6, NEK9, NF1, NF2, NFE2L2, NFKB2, NFKBIA, NHEJ1, NINJ1, NIPA2, NLK, NLRX1, NOLC1, NOTCH1, NOTCH3, NOX1, NOX4, NPM1, NQO1, NR1H2, NR2E1, NRAS, NRF1, NRSN2, NSUN2, NTN4, NUAK1, NUAK2, NUDT5, NUTF2, OGG1, OGT, OPA1, ORAI1, ORC1, OTX2, OXTR, P2RY14, P3H1, PAK2, PAK4, PAPSS2, PARK7, PARP1, PATZ1, PAX8, PBRM1, PCGF2, PDCD10, PDCD11, PDCD4, PDGFB, PDIK1L, PDPK1, PDZD2, PEA15, PEBP1, PELP1, PES1, PEX19, PGR, PHB1, PHB2, PHGDH, PI4KB, PIK3C2A, PIK3CA, PIK3R5, PIM1, PIN1, PINK1, PINX1, PIR, PITX1, PLA2G2A, PLA2R1, PLD2, PLK1, PML, PMVK, PNPT1, PON1, POT1, POU3F1, POU5F1, PPARG, PPARGC1A, PPIB, PPM1B, PPM1D, PPP1R13B, PPP2R1A, PPP2R5A, PRKAA2, PRKCD, PRKCH, PRKD1, PRKD2, PRKDC, PRKN, PRMT1, PRMT6, PRODH, PROX1, PRPF19, PSMA2, PSMA5, PSMB1, PSMB5, PSMD14, PTEN, PTGS2, PTK2, PTPN1, PTPN6, PTTG1, PURB, PYGL, RACGAP1, RACK1, RAD21, RAD23B, RAD51C, RAF1, RAN, RANBP9, RAP1GAP, RAPGEF4, RARB, RASSF1, RASSF4, RASSF5, RB1, RBBP4, RBL1, RBL2, RBM38, RBM39, RBP1, RBP2, RBPJ, RBX1, RCC1, RECK, RECQL4, RELA, RELB, RHOA, RNASEH2A, RNASEH2B, RNASEL, ROMO1, RPL11, RPS14, RPS6KB1, RPS9, RPTOR, RRAD, RRAS2, RRM1, RRM2, RRM2B, RRP8, RTN4, RUNX1, RUVBL2, S100A6, SALL1, SAMHD1, SAT2, SDC1, SELENBP1, SELENOH, SENP1, SENP7, SERPINB2, SERPINE1, SETD1A, SFN, SFRP1, SGK1, SIAH1, SIK1, SIN3B, SIRT1, SIRT2, SIRT3, SIRT6, SIRT7, SIX1, SIX6, SKP2, SLC13A3, SLC16A7, SLC25A5, SLC31A2, SLC52A1, SLC5A2, SMAD1, SMAD2, SMAD3, SMAD5, SMAD6, SMARCA2, SMARCA4, SMARCB1, SMARCD1, SMC1A, SMC2, SMG1, SMURF2, SNAI1, SOCS1, SOD1, SOD2, SORBS2, SOX1, SOX2, SOX4, SOX5, SP1, SPAG9, SPARC, SPHK1, SPI1, SPIN1, SPOP, SRC, SREBF1, SRF, SRSF1, SRSF2, SRSF3, SSX2, STAG2, STAT1, STAT3, STAT5A, STAT5B, STAT6, STIM1, STK32C, STK4, STK40, STN1, STUB1, SUMO2, SUMO3, SUPT5H, SUV39H1, SUZ12, SYK, SYT1, SYT7, TACC3, TAGLN, TBK1, TBPL1, TBX2, TBX3, TEAD1, TEAD4, TERF2, TERT, TFDP1, TFG, TGFB1I1, TGFB2, TGFBI, TGFBR1, TGFBR2, THRB, TIGAR, TIMELESS, TLR10, TLR2, TLR3, TLR4, TLR8, TMEM9B, TNFSF13, TNFSF15, TOM1, TOP1, TOP3A, TOPBP1, TP53, TP53BP1, TP53BP2, TP53I3, TP53INP1, TP63, TPP1, TPR, TPX2, TRA2B, TRDMT1, TRIM28, TRPM7, TRPM8, TRRAP, TSC22D1, TTK, TWIST1, TWIST2, TXN, TXNIP, TYK2, TYMS, UBE2C, UBE2I, UBE2N, UBE2V1, UBE2V2, UBE3A, UBTD1, UHRF1, ULK3, USP1, USP28, UTP6, VCAN, VDR, VEGFA, VENTX, WEE1, WIF1, WIPI1, WNT16, WNT2, WNT5A, WNT7B, WRN, WSB1, WT1, WWP1, XAF1, XIAP, XPC, XPO1, YAP1, YBX1, YEATS4, YPEL3, YWHAB, YWHAZ, YY1, ZCCHC10, ZDHHC3, ZEB1, ZFP36, ZFX, ZMAT3, ZMPSTE24, ZMYND11, ZNF148, ZNF207, ZNF217

Column: JCMM-29-e70323-s005.xls-Supplementary_Table_2_DEGs-Symbol
Genes (369): A2M, ACADL, ACADVL, ACAP1, ACTA1, ACTB, ACTC1, ACTG2, ACTN4, ADH1A, ADH1B, ADRA1B, ALCAM, ANKRD1, ANKRD35, AOC3, APLNR, ARHGAP10, ARHGAP30, ARHGAP4, ARHGAP9, ATOH8, ATP13A1, ATP1A2, ATP5PF, BAMBI, BANK1, BHLHE40, BTG2, BTN3A2, C2CD4B, CALD1, CAMK1G, CAP2, CCDC107, CCDC71, CCL19, CCL2, CCL21, CCL3, CCL3L3, CCL4L1, CCL8, CCR7, CD19, CD2, CD247, CD37, CD48, CD52, CD6, CD69, CD7, CD74, CD79A, CD83, CDH2, CDK12, CEMIP, CHSY3, CNN1, COL1A1, COL1A2, COL3A1, COL8A1, COMP, CORO1A, COX17, COX6B1, COX7A1, COX7A2, CR2, CRISPLD2, CRYAB, CSDC2, CSPG4, CSRP1, CSRP2, CTLA4, CTPS1, CTSZ, CXCL13, CXCL14, CXCL2, CXCL8, CXCR4, CXCR5, CXXC5, CYB5D1, CYTH1, CYTH4, DACT3, DIXDC1, DOCK2, DSTN, DUSP26, DUSP5, EFHD1, EGR1, EGR2, EGR3, EI24, EIF4B, ETS1, F13A1, FCMR, FCN1, FCRLA, FERMT2, FHL1, FHL5, FIBIN, FKBP11, FKBP5, FLNC, FNBP4, FNDC1, FOS, FOSB, FOXC1, FRZB, G0S2, GALNT15, GFPT2, GLDN, GLIPR1, GMDS, GNA11, GPR183, GPR68, GREM1, GSDMB, GZMB, GZMK, H2AJ, HACD1, HBA2, HBB, HBEGF, HBG1, HBG2, HCLS1, HCST, HFE, HLA-B, HLA-DMA, HLA-DOA, HLA-DOB, HLA-DPA1, HLA-DQA1, HLA-DRA, HLA-DRB4, HNRNPH1, HRCT1, HSPB2, HSPB7, HSPB8, ICAM3, ICOS, ID1, IER3, IFI16, IGFBP2, IGFBP6, IL10RA, IL13RA2, IL1B, IL2RB, IL6, IL7R, INMT, INPP5A, IRAG2, IRF8, ISG20, ITGA10, ITGA5, ITGA8, ITGAL, ITK, ITPR3, JAK1, JCHAIN, JSRP1, JUNB, KCNA5, KCNMB1, KDM5D, KLF15, KLHL42, LDOC1, LEF1, LEPROT, LIMCH1, LIME1, LMOD1, LPP, LTB, LUM, MAN2B2, MANBAL, MAOA, MAP3K6, MAP4K1, MAPK8IP3, MARCKSL1, MCAM, MFGE8, MFHAS1, MGP, MMP9, MOXD1, MRPL33, MT1A, MT1M, MT1X, MTHFD2, MX2, MXRA5, MYH10, MYH11, MYL9, MYOM1, NCOA7, NDUFB10, NDUFS5, NET1, NEXN, NFIA, NFKBIZ, NIBAN1, NKG7, NPTX2, NR4A2, NTRK1, NUPR1, NXPH3, OSM, P2RY8, PADI4, PALLD, PCDH7, PCOLCE2, PDE8B, PDLIM3, PEBP1, PFKFB3, PHLDA1, PIM1, PIM2, PLAU, PLIN4, PLXNB1, POU2AF1, PPP1R14A, PPP1R15A, PPP1R3C, PRDM1, PRKCQ, PRRX2, PRUNE2, PSORS1C1, PTGDS, PTGS2, PTPRCAP, RAB5C, RAC2, RAMP1, RASAL3, RASL12, RASSF2, RBM33, RCAN2, RGS1, RGS16, RGS2, RHOBTB3, RIMS3, RIPOR2, ROCK2, RPL10A, RPL21, RPL24, RPL26, RPL31, RPL35A, RPL38, RPL39, RPLP0, RPS15A, RPS21, RPS25, RPS27A, RPS4Y1, S1PR3, SBSPON, SCRG1, SDC2, SDC4, SEC61G, SEL1L3, SELE, SELENOP, SELL, SEMA4A, SEMA4D, SERPINA3, SERPINE2, SFRP1, SFRP2, SFRP4, SGCA, SHANK3, SHROOM3, SIK1, SLC1A3, SLC24A3, SLC25A4, SLC2A3, SLMAP, SMAP2, SMOC2, SMTN, SOCS3, SPEG, SPOCK2, SPON1, SPRY1, SUN2, SYNC, TAPBP, TBC1D10C, TCEAL2, TENT5B, TENT5C, THBS1, THBS4, THY1, TIMD4, TIMP3, TIMP4, TIPE3, TLE1, TMA7, TMBIM1, TMEM119, TMEM120A, TMEM47, TMOD1, TNFAIP3, TNK2, TP53INP1, TPM2, TRIB1, TRIM22, UBD, UCP2, UQCRB, USF1, USP36, VPREB3, WAS, WFDC1, WFS1, YPEL3, ZC3H12A, ZFP36, ZNF385D, ZNF532
